Gene lists read by software from the paper's tables and supplementary files (Rummagene). Names were converted to human gene symbols, whatever the organism studied; row order is not kept.

Genes (6): BTG1, EBF1, ETV6, IKZF1, PAX5, RB1
Column: 41598_2017_Article_17704.nxml--Unnamed_0

Paper: PMC5766593
